Paper: PMC9354849
Gene lists read by software from the paper's tables and supplementary files (Rummagene). Names were converted to human gene symbols, whatever the organism studied; row order is not kept.

Column: Table1.XLSX-Table_1-Supplemantary_Table_1_Lymphoma-related_571_gene_list
Caption: Click here for additional data file
Genes (113): ABL1, ACVR1, AGO2, AKT1, AKT2, AKT3, ALK, ALOX12B, AMER1, ANKRD11, APC, AR, ARAF, ARID1A, ARID1B, ARID2, ARID5B, ASXL1, ASXL2, ATM, ATR, ATRX, AURKA, AURKB, AXIN1, AXIN2, AXL, B2M, BABAM1, BAP1, BARD1, BBC3, BCL10, BCL2, BCL2L1, BCL2L11, BCL6, BCOR, BIRC3, BLM, BMPR1A, BRAF, BRCA1, BRCA2, BRD4, BRIP1, BTK, CALR, CARD11, CARM1, CASP8, CBFB, CBL, CCND1, CCND2, CCND3, CCNE1, CD274, CD276, CD79A, CD79B, CDC42, CDC73, CDH1, CDK12, CDK4, CDK6, CDK8, CDKN1A, CDKN1B, CDKN2B, CDKN2C, CEBPA, CENPA, CHEK1, CHEK2, CIC, CREBBP, CRKL, CRLF2, CSDE1, CSF1R, CSF3R, CTCF, CTLA4, CTNNB1, CUL3, CXCR4, CYLD, CYSLTR2, DAXX, DCUN1D1, DDR2, DICER1, DIS3, DNAJB1, DNMT1, DNMT3A, DNMT3B, DOT1L, DROSHA, DUSP4, E2F3, EED, EGFL7, EGFR, EIF1AX, EIF4A2, EIF4E, ELF3, EP300, EPAS1, ZNF608

Column: Table1.XLSX-Table_1-Unnamed_1
Caption: Click here for additional data file
Genes (114): ABRAXAS1, CCNQ, EPCAM, EPHA3, EPHA5, EPHA7, EPHB1, ERBB2, ERBB3, ERBB4, ERCC2, ERCC3, ERCC4, ERCC5, ERF, ERG, ERRFI1, ESR1, ETV1, ETV6, EZH1, EZH2, FANCA, FANCC, FAT1, FBXW7, FGF19, FGF3, FGF4, FGFR1, FGFR2, FGFR3, FGFR4, FH, FLCN, FLT1, FLT3, FLT4, FOXA1, FOXL2, FOXO1, FOXP1, FUBP1, FYN, GATA1, GATA2, GATA3, GLI1, GNA11, GNAQ, GNAS, GPS2, GREM1, GRIN2A, GSK3B, H1-2, H2BC5, H3-3A, H3-3B, H3-4, H3-5, H3C1, H3C10, H3C11, H3C12, H3C13, H3C14, H3C2, H3C3, H3C4, H3C6, H3C7, H3C8, HGF, HLA-A, HLA-B, HNF1A, HOXB13, HRAS, ICOSLG, ID3, IDH1, IDH2, IFNGR1, IGF1, IGF1R, IGF2, IKBKE, IKZF1, IL10, IL7R, INHA, INHBA, INPP4A, INPP4B, INPPL1, INSR, IRF4, IRS1, IRS2, JAK1, JAK2, JAK3, JUN, KDM5A, KDM5C, KDM6A, KDR, KEAP1, KIT, KLF4, KMT2A, KMT2B, TENT5C

Column: Table1.XLSX-Table_1-Unnamed_2
Caption: Click here for additional data file
Genes (114): KMT2C, KMT2D, KNSTRN, KRAS, LATS1, LATS2, LMO1, LYN, MALT1, MAP2K1, MAP2K2, MAP2K4, MAP3K1, MAP3K13, MAP3K14, MAPK1, MAPK3, MAPKAP1, MAX, MCL1, MDC1, MDM2, MDM4, MED12, MEF2B, MEN1, MET, MGA, MITF, MLH1, MPL, MRE11, MSH2, MSH3, MSH6, MSI1, MSI2, MST1, MST1R, MTOR, MUTYH, MYC, MYCL, MYCN, MYD88, MYOD1, NBN, NCOA3, NCOR1, NEGR1, NF1, NF2, NFE2L2, NFKBIA, NKX2-1, NKX3-1, NOTCH1, NOTCH2, NOTCH3, NOTCH4, NPM1, NRAS, NSD1, NTHL1, NTRK1, NTRK2, NTRK3, NUF2, NUP93, PAK1, PAK5, PALB2, PARP1, PAX5, PBRM1, PDCD1, PDCD1LG2, PDGFRA, PDGFRB, PDPK1, PGR, PHOX2B, PIK3C2G, PIK3C3, PIK3CA, PIK3CB, PIK3CD, PIK3CG, PIK3R1, PIK3R2, PIK3R3, PIM1, PLCG2, PLK2, PMAIP1, PMS1, PMS2, PNRC1, POLD1, POLE, PPARG, PPM1D, PPP2R1A, PPP4R2, PPP6C, PRDM1, PRDM14, PREX2, PRKAR1A, PRKCI, PRKD1, PRKN, PTCH1, PTEN

Column: Table1.XLSX-Table_1-Unnamed_3
Caption: Click here for additional data file
Genes (114): COP1, ELOC, KMT5A, PTP4A1, PTPN11, PTPRD, PTPRS, PTPRT, RAB35, RAC1, RAC2, RAD21, RAD50, RAD51, RAD51B, RAD51C, RAD51D, RAD52, RAD54L, RAF1, RARA, RASA1, RB1, RBM10, RECQL, RECQL4, REL, RET, RHEB, RHOA, RICTOR, RIT1, RNF43, ROS1, RPS6KA4, RPS6KB2, RPTOR, RRAGC, RRAS, RRAS2, RTEL1, RUNX1, RXRA, RYBP, SDHA, SDHAF2, SDHB, SDHC, SDHD, SESN1, SESN2, SESN3, SETD2, SF3B1, SH2B3, SH2D1A, SHOC2, SHQ1, SLX4, SMAD2, SMAD3, SMAD4, SMARCA4, SMARCB1, SMARCD1, SMO, SMYD3, SOCS1, SOS1, SOX17, SOX2, SOX9, SPEN, SPOP, SPRED1, SRC, SRSF2, STAG2, STAT3, STAT5A, STAT5B, STK11, STK40, SUFU, SUZ12, SYK, TAP1, TAP2, TBX3, TCF3, TCF7L2, TEK, TERT, TET1, TET2, TGFBR1, TGFBR2, TMEM127, TMPRSS2, TNFAIP3, TNFRSF14, TOP1, TP53, TP53BP1, TP63, TRAF2, TRAF7, TSC1, TSC2, TSHR, U2AF1, UPF1, VEGFA, WHR1

Column: Table1.XLSX-Table_1-Unnamed_4
Caption: Click here for additional data file
Genes (113): ACTB, ACVR1B, ARFRP1, BCL2L2, BCLAF1, BCORL1, BTG1, BTG2, CD22, CD36, CD58, CD70, CDKN2A, CHD2, CIITA, CTNNA1, CUL4A, CYP17A1, DDR1, DDX3X, DTX1, DUSP2, EBF1, EGR2, EMSY, EPHB4, FANCG, FANCL, FAS, FGF10, FGF12, FGF14, FGF23, FGF6, GABRA6, GATA4, GATA6, GID4, GNA13, GRM3, H1-4, H2AC21, HDAC1, HSD3B1, IGLL5, IKBKB, IRF2, IRF8, ITPKB, KEL, KIR2DL1, KLHL6, KRT20, LRRN3, LTK, MAF, MAPK7, MERTK, MKNK1, MPEG1, MTAP, MYCL, MYOM2, NCOR2, NFKBIE, NRXN3, NSD2, NSD3, NT5C2, P2RY8, PARP2, PARP3, PCLO, PDK1, PIK3C2B, POSTN, POT1, PPP2R2A, PTPN6, PTPRO, QKI, RAG1, RAG2, RIPK1, ROBO2, SAMHD1, SGK1, SIN3A, SLITRK3, SNCAIP, STAT6, TBL1XR1, TGM7, TIPARP, TLDC2, TMSB4X, TYK2, TYRO3, UBE2A, VHL, VTCN1, WT1, WWTR1, XIAP, XPO1, XRCC2, YAP1, YES1, ZFHX3, ZFP36L1, ZMYM3, ZNF217, ZNF703
